Paper: PMC10336262
Source: Rummagene, which extracts columns of genes from supplementary tables. Genes are given as human symbols even where the study used another organism, and not in the table's order.

Column: BLOODA_ADV-2022-008585-mmc1.pdf-3-Primary
Caption: Supplemental Methods, Tables, and Figures
Genes (9): SOD2 SIRT1 GAPDH SIRT3 FOXP1 CAT FOXO3 FOXO1 SIRT2

Column: BLOODA_ADV-2022-008585-mmc1.pdf-4-Target
Caption: Supplemental Methods, Tables, and Figures
Genes (7): SIRT1 FOXO4 FOXP1 FOXO3 GAPDH PPIA HMOX1
